Paper: PMC10082314
Gene lists read by software from the paper's tables and supplementary files (Rummagene). Names were converted to human gene symbols, whatever the organism studied; row order is not kept.

Column: medi-102-e33482.nxml--Gene_Symbol
Caption: GEO database were collected and analyzed to screen for potential DEGs. In GSE 34095, **1**  The screened DEGs between 2 datasetsALDOCCA12COL3A1COL15A1CYP1B1EFEMP1FOXF2SFNLIFMMP2SERPINA1SRGNS100A2SGCESELENBP1GDF15MAFBPOSTNSULF1GREM1MOCOSSMYD3
Genes (22): GDF15, SRGN, SFN, S100A2, SERPINA1, ALDOC, SMYD3, LIF, MAFB, GREM1, MOCOS, EFEMP1, MMP2, FOXF2, SELENBP1, SULF1, CA12, SGCE, COL15A1, CYP1B1, POSTN, COL3A1
